Paper: PMC4750531
Source: Rummagene, which extracts columns of genes from supplementary tables. Genes are given as human symbols even where the study used another organism, and not in the table's order.

Column: ijo-48-03-1016.nxml--Unnamed_0
Caption: by genistein (Table II). We also identified 332 genistein-regulated phosphorylation sites in our analysis (**Table III**)  A partial list of genistein-regulated phosphoproteins involved in regulation of the cell cycle in MDA-MB-231 cellsGene symbolAKAP12AKAP9ANLNARHGAP19BRCA1S1524C6orf106CCNY;CCNYL1CDC20T70CDC6CDCA3CDK1;CDK2;CDK3CDK12CDK16CENPFCENPVS45CLASP1CLASP2CSNK1DFAM83DFANCD2GINS2GNL3LGSK3BH2AFYHAUS6HJURPHP1BP3ID4INCENPING5KIF11KIF1AKIF20AKIF20BT1644LMNB1T20LMNB2S404T14MAP4MARCKSS147T143MCM3MCM6MDC1S955MELKS529MIS18BP1NASPNPM1S254T219T199NUP214ORC2POLA2T127PTTG1; PTTG2RANBP2RB1S811T821T823T826RBM10RECQL5REXO4RFC1SMC1AS358S360SMC3S1067S1083TOP1TOP2AS1106TOPBP1TP53BP1UIMC1S101
Genes (62): AKAP12, AKAP9, ANLN, ARHGAP19, BRCA1, CCNYL1, CD27, CDC20, CDC6, CDCA3, CDK12, CDK16, CDK3, CENPF, CENPV, CLASP1, CLASP2, CSNK1D, FANCD2, GINS2, GNL3L, GSK3B, HAUS6, HJURP, HP1BP3, ID4, ILRUN, INCENP, ING5, KIF11, KIF1A, KIF20A, KIF20B, LMNB1, LMNB2, MACROH2A1, MAP4, MARCKS, MCM3, MCM6, MDC1, MELK, MIS18BP1, NASP, NPM1, NUP214, ORC2, POLA2, RANBP2, RB1, RBM10, RECQL5, REXO4, RFC1, SACK1D, SMC1A, SMC3, TOP1, TOP2A, TOPBP1, TP53BP1, UIMC1
